Paper: PMC11565812 (part 2 of 4)
Gene lists read by software from the paper's tables and supplementary files (Rummagene). Names were converted to human gene symbols, whatever the organism studied; row order is not kept.

Column: media-2.xlsx-Differentied-Significant_reads-SYMBOL
Genes (2152): LNPK, ARL8B, STXBP5L, PWWP2B, METTL25, SNRNP27, CIART, ERMAP, PRR32, MBNL2, CPNE8, ZNF528, GABPA, LINGO1, HDAC9, TNFRSF11B, CSF1, TAFA5, ZNRF2, GRM1, AIFM3, HPCAL4, BMP1, FAXC, THBS1, PRSS53, KCNQ5, STMN3, LMO2, CTSO, RTL4, NXPH3, ADAMTS15, SLC39A9, KLHL4, TSPAN3, S1PR3, OBSCN, PTPRQ, GABRB3, SLC40A1, SPA17, CPNE2, TRIM36, PLEKHA2, PDZD4, CEND1, LCAT, CCDC152, JAM3, RNF128, CAT, CCDC77, DHCR24, GLUD2, ACSL4, TTC12, FANCA, PABPC4L, RPE65, EFS, RCAN1, PMP22, FLOT2, INF2, GCLC, STON1-GTF2A1L, STOML3, PEG3, PFKFB3, NIBAN1, MLH3, TECPR1, TEKT1, PCDH17, MAP3K19, IRAK1, DNAJC25, PRDM16, ADD3, SEMA4C, UGP2, RASA3, EGF, ADAP1, ZDHHC22, CC2D2A, PDK4, LDAF1, CLEC19A, ITPKB, ACKR3, CLIP2, NEB, OVCA2, CABCOCO1, NKAIN4, LRRC55, ACOT1, CDK5R1, USP25, CPSF4, LRRN1, KCNJ8, C9orf50, ZNF835, MMD2, AGA, MAP3K10, ELOVL5, WDR49, MAPK8IP2, IFFO2, CTDSPL, ZNF598, SELENOP, CLSTN2, PREX1, RGS7, ANKRD20A1, DNAAF6, SELENOT, MASP1, PGM5, COL26A1, MCAM, VEPH1, CAMK2A, CYFIP1, NUAK1, NT5E, SBSPON, FGF12, THNSL2, FUCA2, FBXO32, AMPH, C1S, ABCA8, CCDC148, GPC1, DIRAS2, GPR27, PRKAR2B, LRFN4, FRMD5, FSD1, KCNMB1, MTCL1, SYT7, BTC, STARD4, PLEKHA6, TIAM1, ADSS2, PLTP, TSPAN12, FOXO4, LMBRD1, SLC25A48, EIF3J, NFE2L3, NUDT4, TRPM4, SUSD5, GRIK3, HLA-C, GMFB, NRP1, FANK1, CBX2, CSRP2, NRP2, TRPA1, RADX, NEUROG2, CDC20, TYRO3, PIP4K2C, DUSP15, OTOS, LRAT, SLC24A1, SFRP1, SLC38A7, ATP2B2, TMEM132B, EVI2A, DLGAP2, FOXP2, PCDHA1, MYLK, NPTX1, SLC9A9, COL5A2, PIERCE2, LAMA2, CFAP65, RASSF2, UBXN11, FMNL2, PDLIM5, EIF4E3, LFNG, CAMKV, CFAP44, PNMA8A, VAMP4, MOB1A, PLEKHO2, RGS20, SEC61A2, HSPA2, DSP, TMEM168, DHX34, VTI1B, CROT, RENBP, MAGED4, SLIT1, PKDCC, TTPAL, MYO5B, AMDHD2, TMEM44, TCF7, DAPK3, MYO16, PRRT4, CYP4F12, RDH5, CFAP107, WDR38, CEP83, CHAF1B, PTGR3, DAW1, ZEB1, TMEM158, F2RL1, SDC3, PLOD2, ASAP2, GNG12, PRMT2IP, F2R, ATP8B2, GRAMD2B, ATL3, SMPD3, ACOT2, ADGRD2, TMEM145, CHL1, OTOGL, LRP5, GAS7, ILDR2, LPCAT1, FADS1, CRYAB, TTC7A, ITPKA, CIRSR, NNAT, LRRK2, KCNH3, TEKT2, KCNH7, CTNNBIP1, DRC7, ME3, RPS6KA6, SEZ6, NEK5, TMEM35A, SH3PXD2A, TNR, TDP2, BMI1, KIAA1614, PPP1R14C, FHOD3, COL11A1, RRAS, DMD, PTPN4, TEAD2, SPAG6, SALL3, AGAP6, ST8SIA3, MORF4L1, NUDT7, GPD1, LYRM2, UBL3, LMNB1, AKAP3, UNC5B, CADPS, HUNK, MAP2K5, CADM2, BBOX1, IL33, SLC27A2, RAB32, ADI1, PCDHGA3, DSEL, YPEL4, ZDBF2, ZNF746, ARHGAP20, TSPAN7, PSMB9, CELF3, MPC1, MLF2, DNAJC1, MVB12B, LIME1, MAOA, STK3, H2AZ1, SWAP70, TDRD7, ANO8, NAALADL2, ERBIN, LAMP5, KIF20A, ADGB, KCTD12, TMEM106B, TMEM254, TMEM167A, S100A2, ATP1A3, AGPAT5, GFPT2, OSGIN2, ENPP4, CFAP43, RBM19, PHF21B, CDH4, CILP, DTWD1, PCDH7, CHKA, ACKR1, TOP2A, LRTOMT, ATG4C, SPTBN2, TAPBPL, ARL5A, EFNB2, HES6, PPP1R3C, ABHD14B, RNF130, CHRD, ZNF671, NEK7, ARHGEF4, GSTM3, NHLRC4, PCDHGA7, TENM4, BCAP29, TRIM2, CRTC2, SFMBT2, HOGA1, PPP2CA, OXR1, TAGLN2, DISP3, TC2N, ALAD, CHRNA9, PTGR2, TMEM132A, TFEB, SMIM14, CCDC163, TCERG1L, TUSC1, TBC1D9B, KIF1C, RNFT2, PCDHGB1, ITGB8, SRM, ST6GAL2, SFT2D1, CIITA, GSTT2B, SCAMP1, MEN1, STRN4, PPFIBP1, ALDH9A1, PPP1R3B, RHBDF1, GAL3ST3, DIO3, ENC1, GRIA3, PLPPR3, MFNG, CEMIP2, RTN4R, STXBP5, RPAP3, RAI14, CYP1B1, MAPK11, TXNIP, FAM216B, DNAH12, PLPPR4, HS3ST3B1, MPDZ, HECW2, TMEM198, SYT6, SBF1, USP12, CYB5R1, PREPL, ST6GALNAC5, CC2D1B, PSKH1, JUP, TMEM98, SULF2, CTNNA2, SH3BP4, PAX6, ALPK2, ECE1, PACRG, DENND4A, STMN4, TMEM243, EFHD1, TLCD3A, PCGF5, LPAR6, P3H2, VPS26B, CNKSR3, SDC2, WNT7A, TRIM46, B3GNT9, LYNX1, ZNF114, KIF5A, PBX3, ARMC3, BORCS7, PRDM8, PIEZO1, BCAS4, TOX2, EPHX2, TUBB3, RCC2, PRKG1, HRK, EIF4G2, EFR3A, CTBP2, TMEM132D, PCDH18, BBC3, TMPRSS7, MGLL, CLIP4, GPR161, ART3, MAP1LC3B, EPHA7, PPM1K, ANKRD13B, ZNF626, KCNQ2, ACTA2, MCF2, FOLR1, STING1, SUSD1, GTF2H5, CPS1, SHROOM2, FSIP1, ADGRL3, LHFPL1, TMEM63C, CAMKK2, PWWP3B, HK2, AP5B1, DHCR7, TGFB2, ZNFX1, TENM3, CHN1, ACSS3, PGCKA1, FGFBP3, PHF11, SEC62, ZBBX, LDLRAD2, TMEM200C, CDON, FHAD1, CIPC, TSGA10, IGSF9, KCP, C4A, ZNF71, ERAP2, BHLHE41, FBN1, CYP39A1, APOLD1, RAB3IP, C11orf87, OSBPL5, BBX, CLU, HS3ST3A1, TP73, GLI4, SPHK2, TRAK2, BASP1, CHPT1, CNTLN, PRKD1, LIN7A, REEP5, MCF2L, B3GAT1, COL5A1, COL18A1, KCND3, MID1IP1, PODN, COL6A2, SCN9A, BRIP1, FIBCD1, CDKN2C, LTA4H, ZNF396, B4GALNT1, ANGPT1, ADIPOR1, TNC, HEXIM1, FMO4, CORO1A, CFAP276, SYNM, TSKU, DCC, SHFL, SLC25A20, GNPTAB, CTBS, RXRB, SKAP2, IL6R, AEN, TCTN1, TSHR, FAAP100, FAM13C, MGAT3, GNG4, SLC6A12, PCDH1, TPH1, PLD3, HES4, JPH2, TNS3, NCOR2, SVIL, PCYT1A, MDFI, SAPCD2, TMTC1, TTBK1, CNR1, KCNQ4, ACSBG1, DLGAP5, LHX2, EMC2, NAP1L5, DIPK1C, NUP210, CFAP54, SLC36A1, TFAP2C, ZNF519, MAP3K6, CAPS, DCAF12L2, CACNB4, PPL, ZNF415, GGT5, ERBB4, A2M, NRIP1, LSAMP, TCP11L2, RHOQ, TTC9, ITGA5, EVC, RELT, CYP51A1, HSPA4L, COLQ, TBCK, PCDHGA1, PLEKHF1, ZNF793, COL27A1, PRRC2B, SKA2, TRPC5, CNTN2, YPEL5, UAP1L1, SYNC, SLFN12, LDB2, TNFAIP2, ADAM15, KLHL32, DOC2A, RSPH1, CDH6, INTS6L, GLDN, SH3BGRL2, BRAT1, RPGR, KCNC1, LHFPL6, SYPL1, PBLD, SLIT3, MRPS14, RNF11, MXD4, ENOX2, RAPGEF3, CD302, KSR1, PCMTD1, IQGAP1, SLC29A4, SCARF2, CKMT1B, PRDX1, FNBP1, PLPPR5, PDLIM4, PCDHB2, GBP2, PPFIA2, RINT1, LRRIQ3, LIMS1, PCDH15, TMEM176B, DNAH9, FBXO8, ALS2CL, PALD1, SLC4A10, GRM7, COL8A1, TSPOAP1, FMO2, FAM107A, VAMP3, GBE1, H3C8, ATP6V0E2, ABLIM1, SPTBN4, GMNC, DNAI3, SP100, TNFRSF10B, SERINC3, USP40, ACAP3, ADORA1, GINS2, MED4, DOK5, INAVA, VAV2, VPS4B, NUP62CL, LYPLAL1, NECAB2, CLXN, ZNF284, PAK6, LACC1, FAP, TMEM150C, APBA1, MGMT, PYGB, CFI, HSPB1, GALNT7, LSM14B, TIMP3, MMP17, DDX25, RORB, C1orf226, CERKL, SLC16A1, RGR, NSDHL, GSTM4, GALNT10, PLS3, LRRCC1, LPAR4, GPM6A, ARLN, CCDC33, TRIP11, SDC4, DGKI, PCDH9, ST8SIA1, CRACD, PCDHGA2, C12orf76, SLC47A1, VARS1, SCN2A, KLF5, TRIB2, FAM174A, GUCY1B1, SCLT1, SLC24A4, AEBP2, ANO6, ASCL1, DOK6, LY6H, PAIP2B, BMS1, EI24, CALB1, PIGV, RADIL, KRT18, PRR5, TWIST2, ALDH3A1, SLFN11, JMJD6, SARM1, LAMC1, CCDC28A, SEZ6L, NRXN2, PTPRN2, ASGR1, SPARCL1, HMGCS1, C4B, HAS3, NDNF, DHRS13, LMO1, SRPX2, NRCAM, CALD1, STAC, TMEM192, ZNF785, SEMA3A, CBARP, COL16A1, H2BC3, NOP53, KLF9, APLP1, PICK1, P4HA1, PROSER2, AKR1C3, TCEANC2, PTPRU, LGR5, SAT1, SNX10, ST6GALNAC2, KCNIP2, MIB1, PHYH, KIF21A, LRRN3, LPAR1, GAS6, FGFRL1, DACH1, STRIP2, KIF7, LCNL1, USP16, STON1, DHRS3, WDR11, UST, GSDMD, SPAG16, HIBADH, ORAI3, KCNJ9, DCLK2, S100A4, HS2ST1, SSUH2, ESYT2, GMPR, LEF1, TM9SF2, FAM229B, MIIP, HACD2, NETO2, DNAH11, JCAD, GYPC, PFKP, GYG1, REEP1, HDC, EEF1A2, TAPT1, MAB21L2, PCDHB6, ENKUR, LRRC8B, KIF6, DCAF1, ZFYVE28, GPM6B, H3C11, ZNF135, OPLAH, SHANK3, FBXO17, MAP6D1, RPS6KA4, DNAJC6, SC5D, BAZ1A, PRRX1, MKI67, DTX4, PLCG2, TPPP3, ABCA5, ME1, SERPINB1, MYO1D, FBXL16, TMED7, B3GALT4, DDX60, REEP3, HCN4, PPARGC1A, LRRC3B, ANGPTL2, PXDN, MKNK2, NOG, BTG3, PROM1, SLC5A3, DHX40, SIL1, ADAM22, RABIF, NAMPT, ARVCF, DPF1, ERLIN2, RUNX1, H2AC19, RMDN1, SLC25A10, CPNE4, UBN1, SOD3, SLC27A3, MORN5, ZC3H11B, ARNT2, VIRMA, ANKRD66, B3GAT2, PNP, CACTIN, MINDY4, LOXL1, TEX9, FYTTD1, WNK3, HMGCR, CHI3L1, H3C6, MMP2, TSPAN13, NARF, MBNL1, SLC68A1, C1orf122, ALDH2, PPP1R26, CCPG1, SYDE2, TMEM130, TRIB3, NEXMIF, FRAS1, CACNA2D1, CLDN15, BTD, CFAP73, TXNRD3, FMO1, NEURL1B, RAMP3, MDH1B, MAGEE1, VCAM1, BRPF1, SLC26A11, CDC50A, AQP4, ADAMTS8, SF3A2, TRAM1, VMA21, PAG1, KRABD3, C1QTNF6, PRKD2, HNMT, KCNK2, AVL9, PRICKLE1, PASK, HS6ST2, MYL9, EXTL3, ZBTB33, SLC7A11, ALPL, TBC1D22B, TMEM263, ZNF572, DNPEP, GRB10, RO60, IL5RA, DPYSL3, MAMLD1, ABCC8, SYT11, NAPRT, JRK, CD36, ADCY3, SUZ12, MAPK12, CTNNAL1, FNDC3A, VSTM4, CHURC1, MTM1, B3GALNT2, CRYBG3, RTL8C, PGAM5, SHCBP1, SCAP, ZGLP1, UTP4, POLG, CEP15, EPB41L5, ERBB3, IFT56, PAQR3, TMED5, ITGA9, CDR2L, ACADVL, LIPG, CPT2, CPAMD8, CAMK2N2, CETN2, GLMP, CCDC171, BPGM, ANKH, TMEM151B, PTBP3, ANKRD31, IQUB, JAG1, TLN2, CPT1C, NELL2, RIMBP2, AMER1, MINPP1, ACP6, MAP3K9, GALNT13, FAM241B, SLC39A8, TCEA1, VWA5A, TPBG, UBA7, PIPOX, PIWIL4, FAM111A, KCNA4, H4C13, ETV5, FREM2, CRTAP, RASSF9, MAP7, SEMA3C, VCAN, CFAP90, TIAM2, SPAG1, TMOD1, OLFM4, SPATA13, UFM1, SCN3B, SLC71A1, DNAJC15, CRB1, RAMP1, TSPAN14, RHBDL3, MACROD2, FSCN1, CHI3L2, SRP9, IDI1, EFNB1, TASOR, ADAMTS6, SH3BGRL, CLN5, COL4A1, SGSM1, FBLN1, ZNF506, CMTM5, GNG10, LGR6, STT3B, GSDME, KDM4A, FOSL2, TMEM123, CPD, DCUN1D1, FLVCR2, KIFC3, DPYSL4, FPGT, UBE2E3, TPD52, SGCD, ARHGEF10, NSG1, TLE3, ZNF544, TMEM35B, BCO2, DRC9, IGFBP3, CHRM4, FAM227B, AP3S1, OGFRL1, EPB41L3, STAT6, GPSM1, TCIM, PLCD4, FADS2, ELP4, PNMA6A, PCDHB8, JOSD2, AMIGO2, NKAIN1, WDR44, PFAS, MAN2A1, FUT4, KCTD6, LIFR, SLC25A53, TM9SF1, CFL2, CCDC150, CERS1, POLE3, TSPAN11, CELF1, SRRM4, TESK2, LHFPL4, SPRTN, KIF1A, RAP1B, GPX7, EPHB4, SH3BP2, SBK1, TRANK1, PPP1R2, PAPPA2, SPACA9, PDIA2, KCNK3, ARMC2, MAPT, MX1, BCL6, SHLD3, LRATD2, DAAM2, SNTB1, NHS, P3H3, LRP3, CACNA1G, AK4, MYH14, CDV3, PCDHB5, MMP24, GRIK2, SORBS3, ADGRL2, H3C1, KIRREL1, DDX19B, FABP5, IL27RA, CRISPLD2, FREM1, GREB1L, PELI3, RARA, SAXO6, TRIM17, PLCXD2, STXBP3, SHC3, KCNC4, RSPH14, SFXN5, PNCK, CYB5D2, GALNT16, IRX2, DDX43, KAT2B, NCAM2, SYDE1, C1QL1, FTCDNL1, VOPP1, EFHC2, BAMBI, CPXM1, COMP, SLC34A2, GADD45G, PITX1, RNF13, UBE2C, ARID5A, ANXA5, TRAF3IP2, KCNJ6, MLF1, STK40, CYB561A3, MAGEL2, FILIP1L, MAN1A2, CNN2, CCL2, PTPRD, CX3CL1, MAEL, MAGEE2, NINL, TRDN, MEX3A, OLFM2, NECAB1, SLC25A22, ROBO2, ITGA6, JPH3, KITLG, MGST1, VSIR, CNIH1, RNF6, SEC61A1, HTR2A, SESN2, RUNDC3A, TMBIM1, GPX3, GPR162, TTN, ENPEP, KATNAL1, KDR, CCNO, MMP19, ADORA2A, CAVIN1, AGAP2, ACSF2, PRKCZ, HINT2, TPRG1L, CA14, ATP2B4, PARM1, FOXP1, INA, ZNF783, S1PR2, SEMA5A, LCA5L, ARFGAP1, PLAAT3, LETMD1, GTF2H4, PTP4A3, ZMPSTE24, CAMSAP3, BCL2L2, S100A6, C1GALT1C1, SIAE, ZNF23, INPP1, TIMP2, ELFN1, EDNRB, PGBD5, OSBPL11, TGFB1I1, SAR1A, SH3KBP1, CEP170B, SH3RF1, CDC42SE2, ARC, S100A10, TMEM63A, PGAM2, CYFIP2, NMI, ZDHHC2, NCLN, ARL5B, LAMTOR3, ZNF469, GOLIM4, LCA5, ZIC1, TONSL, RDX, SPSB1, GFRA1, MROH8, CRIP2, ZNF557, RFTN2, FAM149B1, ADGRL4, PRUNE2, PRORP, CELSR3, MARS2, LIMK1, CLVS1, ARHGAP31, STK17B, ATAD2, VSIG10L, SRI, SHISA6, ATP10A, CIMIP2B, CDH11, H3C2, MT1F, ALPK1, DRC1, LCORL, LRP1B, TNFRSF21, TIFA, FLNC, FBXL17, SLC48A1, MOSPD2, CDH2, ATG9A, HSDL1, DCAF6, ARSI, ITGB1, FAM187A, BAIAP2, PCLO, ZDHHC15, PISD, CERCAM, JAG2, FGF13, FRMD4B, SKP1, LRIG1, GSTT1, AFG2A, C1orf159, DACT1, PPP2R2C, SLU7, HSD17B14, MTUS1, DZIP3, ANLN, ROR1, HSPA12A, DAB2IP, PON2, MIB2, ABCA10, ANXA1, DNAI1, DARS1, ZNF518B, ARHGAP18, RNASEH1, FAM181B, EVI5, PCYT1B, RGMB, RALGDS, IMPG2, HEPACAM, PAM, CALCRL, SYNPO2, MID1, BEX2, LRRTM2, ARL6IP6, SCN7A, WDR93, TSPYL5, NEK11, TAGLN, CTSH, CERT1, ODAD2, ARRDC4, GPSM2, HSDL2, PDE10A, GDAP1L1, AGL, ZNF586, MAP6, MAGEH1, METTL1, CRAT, F8A1, SLC6A9, GATM, PCDH8, ST6GALNAC4, WDR86, BRME1, KAZN, KLC2, ZMAT3, NDRG4, PKD1L1, CHAC1, AGPAT1, MKKS, CDK6, AURKB, FNTB, PID1, MDFIC, TEAD3, TAF9B, RHOBTB2, PLEKHA5, PPP1R1B, RALGAPA2, TMEM25, PPP1R13L, KLHL13, ALCAM, KANK2, VPS37B, TOX, ZNF91, SCAND3, RIC3, GABRG1, SNCAIP, ABTB2, TRIQK, EMID1, H4C2, RNF144A, SMIM15, IMPDH1, SHANK2, TOR3A, IGFBP7, COL24A1, FHL3, ATCAY, FGD6, MEGF10, ZBTB12, PCDHGA4, COL5A3, ZNF804A, SRPRA, NF2, P2RY1, TRIM25, ROBO1, NANOS1, ARHGAP6, CP, ADAMTS9, RHOBTB3, AXIN1, VWA3A, JAM2, COL4A6, PHF3, ANTXR2, NTN3, BCL2L14, STAU2, MEX3B, MPPED2, URB1, PEX2, SETD7, TSPAN18, C1orf198, CADM3, TMEM131L, NBPF15, ITPRID2, DPP8, KIF26B, APP, TMED8, SHC2, PAH, PDE7B, ANKAR, TENT5B, HIP1R, TOR1AIP1, DCBLD2, NWD1, MANEA, DGLUCY, MYH9, FLT3LG, CDO1, DNMT3A, ANK1, SOCS4, ZFP36, KIF21B, ASTN1, EAF1, NFYB, UBE2E2, TMSB15B, PTPRO, FHL1, TMEM163, RCCD1, COPS2, CXCL16, GRID2, MFSD12, GASK1A, ACTN1, ZNF608, ADGRG6, LDLR, GDPD2, MTTP, CHST3, DDIT4L, GNS, CASKIN2, CREBL2, LOX, SEMA6B, SAR1B, EPCIP, CYP26B1, RGMA, CIMAP1B, UNC13A, RIMKLA, ARAP3, OPRK1, FAM43A, PIH1D2, PMVK, CHCHD7, LMTK3, SLC9A5, FOXL2NB, GNAZ, MARVELD1, CIMIP6, RBM5, DUSP12, CREG1, CACNA1H, ZBTB1, TCF12, CADPS2, DNAJC12, BRSK2, DNAH7, RASL10A, NKX6-2, ENDOD1, ZBED1, CACNA2D2, MT2A, RNF217, CFAP53, ARL4A, TGIF2, B4GALNT4, HECTD3, F11R, PLA2G12A, PTBP2, ADAM23, TMX4, SKIL, KANSL1L, BLM, LUZP2, ADGRB2, AHR, TMPO, BEST3, RNF182, CFAP70, P4HA2, GLB1L, NYAP1, MGAT5B, PALS1, HAPLN4, CBS, WDR91, TMEM47, TTLL7, ZMYND10, ANOS1, CD200, TRIM14, ADAM19, GAB2, ZNF521, STK10, RUFY4, SMAD9, NIPAL2, GABRQ, SLC4A3, FOXN2, PCDHA3, DTNA, TBC1D2B, ITM2B, NDUFB5, ANK2, UACA, ADGRA1, CALHM2, SAMD9L, TCF3, MYH10, CPE, GUCY1A1, EEPD1, PLA2G6, BAG2, AGO4, WDFY2, CDK2AP1, HNRNPUL1, FER1L6, CAAP1, MAP1LC3A, SLC30A6, ADD2, DLC1, ATOH8, ZNF274, GPRASP3, LMAN1, BEX3, PAQR6, LGALS8, ATP7B, NET1, ARHGDIG, ZNF474, KNOP1, ZNF214, CD59, BRAF, GGT1, VSTM2L, CHN2, EMILIN1, ABCA1, ITPR2, CFAP20DC, GLB1, BAZ2B, HAPLN3, NECTIN1, BMAL1, H1-3, FAM53B, CRMP1, DHFR2, GALNT18, SERPINF1, SMARCC1, ACAT2, USF2, APBB2, KLHL17, SLC12A7, ZNF354C, DDR2, AGBL3, FAM81B, MRTFA, INSYN2B, RRAGD, RASSF3, TFRC, MTURN, GPRIN1, LGR4, HSPA1L, CASKIN1, DIRAS1, CFAP157, BGN, STAC2, BCHE, GFAP, CFAP57, MINDY2, FBLIM1, KCND2, ISOC1, BCKDHB, TKTL1, TSNARE1, CLDN1, TNFAIP3, GBX2, BRINP2, SEZ6L2, CUBN, CYCS, NID1, SGPP2, MSMO1, RHPN1, CCDC7, MYBBP1A, BMPR1B, LAP3, ARMCX1, ATXN7L3B, ZFP69, CARS2, MPP2, AKR1C2, COLEC12, ABCG1, RFNG, ZNF316, GPC2, LRRC8A, HDHD2, CFAP300, TMEM255A, RAB20, LPAR3, PFDN4, ZNF697, CDC20B, GPR143, SH3PXD2B, DIPK2A, CAMK4, RERG, DOCK9, H3C3, MICAL2, STOM, TLR3, TTC13, TUBB4A, PLEKHO1, CLIC4, CD58, H1-0, SFSWAP, KCTD21, RAVER2, KIF9, RARB, BCL11A, OTUD7A, MUSK, RELL2, NIBAN2, CYBRD1, DBX2, MESD, RAB3D, KPNA1, KNDC1, GNAI1, INPP5D, LRRC9, PLCB3, STUM, PDZRN4, TRIM44, DNALI1, TTLL9, SLC16A4, SMARCA1, TMEM232, GRAMD1B, SPAG17, THAP5, ZNF253, RBM18, POLR3A, KCNF1, RIBC1, MGAT1, HES5, AGGF1, CACNG7, GOLM2, NDE1, RPS6KA2, PLAUR, SLC35D2, CCDC141, KCNT2, USP46, RPS19, PGAP4, ITGAV, DCPH1, LAPTM4A, DHX37, PPCS, NIN, ADAM32, SPATA18, ADISSP, SH2B1, GNG2, SMIM30, FAM47E, DPP4, VAMP7, RPS6KL1, SPIRE2, CHST10, SELENBP1, PLCXD3, CHST9, ARHGEF6, GPR88, CTNNA3, CHRNB2, UFL1, DYNLT5, EPB41, SLC2A6, ITSN1, PFN2, SLC15A2, SDK2, FOXK1, NAT1, FDFT1, NBPF20, PDE8B, PHKG1, PHLDA1, EFNA2, GALC, SLC29A2, NRG1, CYRIA, CCDC85C, ADAM33, TM7SF2, BCL2L1, ANXA2, OSBPL3, RTL8A, PARD3B, COX10, SERINC2, MYCL, H3C14, NKD1, PIGP, HEY2, PLCG1, CCSER2, SLC6A1, BIN1, FBXL3, DERA, FLCN, DNER, MMP24OS, GNG5, PLSCR4, RIN2, GPRC5B, ARMCX4, COTL1, FZD3, HS3ST1, RNF135, PTGDS, ENPP5, PSD, KIRREL2, FBXW8, SLC10A4, CNTF, CACNA2D3, ADGRB1, CCDC125, FAM131A, TFPI, PRRC1, NECTIN3, GRIK1, SYTL3, NME5, ADAMTS7, RB1CC1, NR3C1, RTN2, HID1, ZNF28, STON2, ACVR2A, DUSP14, STAMBPL1, KLHL2, LY6E, NEFH, SERTAD4, HHAT, ACSS1, DPYSL5, ARMCX3, MDN1, CFAP126, ITGA8, VGLL4, FBXW4, NLRC5, JUN, GOLT1B, TMEM86A, ELF1, SLC39A11, NRN1, SPON1, HAP1, PDE1A, PDE1C, LRTM1, CCDC146, FCHO1, IGSF11, PCSK5, KCNN1, GAD1, CD276, FIBIN, EIF4H, BRD9, AP2A2, ADAMTS2, BBS9, C3orf52, PIGZ, CNTN1, BCAN, LMTK1, THBS2, CSRP1, CAMSAP1, TXLNB, S100A13, FANCF, CNKSR2, NPNT, SUSD4, BTBD8, LRRC34, FILIP1, SNAI2, ZNF883, RIMS3, GOLGA8B, CAPN10, AP3B2, LMO3, CER1, CELF2, SLFN5, KATNAL2, B3GLCT, MOXD1, IFT74, ARMCX2, ANKRD40, LRRC4, AMACR, CFAP61, IGF2BP3, NKX6-1, VXN, SRF, EPB41L2, HS6ST3, EPB41L4B, KBTBD11, VWA3B, PSEN2, TMEM221, KIAA0040, ARHGEF3, PKIB, GTPBP3, WTIP, KCNJ13, SIPA1L2, NFE2L2, JDP2, SYNJ2, PPARG, NUDT14, LMNB2, FAM234B, BNC2, ZNF100, HOATZ, TMEM178A, CA2, MDK, ETFRF1, CSMD2, TANGO2, ADAM9, SLC4A8, HOXB2, CARMIL3, SOWAHB, SQOR, PDCD4, NTSR2, FAM171B, SARAF, NT5DC1, C7orf57, H3C15, CALU, GPD2, NEURL1, JAZF1, TCEAL8, DNAAF11, KDM2B, CORO1C, PTCD2, SYT12, CHDH, RND3, CGNL1, TRMU, CDK1, ABCC3, F2RL2, SLC35A5, LAMP2, SLC4A4, PHF20, BBIP1, LRRC2, EPRS1, FAT3, BTN3A1, CCDC184, SERINC5, FBXL13, RAB3IL1, IFI44L, DNAI7, FLYWCH1, RAB4A, NHLRC1, H2BC14, SLC2A1, TLR5, GRK5, ABCA6, ZKSCAN7, AGTPBP1, SHC1, PIMREG, INSIG1, ASS1, AGBL2, AQP1, BTBD3, SDC1, ZBTB7B, MKX, LRRC17, PDCD11, PAQR8, CIMAP3, HPCAL1, AASDHPPT, NEBL, CPQ, SYNE3, RAB11FIP5, MEF2C, BTBD17, SOS2, MTMR4, PLEKHA4, MEGF11, BYSL, SLC16A14, SPATA7, IQCH, PCDHGB4, APH1B, MYCBP, SLC35B4, DNAI4, C4orf33, FXYD6, ZNF83

Column: media-2.xlsx-Differentied_-Significantly_UP-GENEID
Genes (1175): PDK4, CTNNA3, SLC16A1, HES6, BCL6, COPS2, BMP1, CDH2, ABCA5, SYNC, TGFB2, RORB, GABRG1, PLEKHA5, HMGCS1, ZDHHC2, TMEM167A, SBSPON, LYRM2, POLE3, PPFIBP1, JOSD2, NDUFB5, KLF5, CHRM4, ZNF608, AQP4, VCAN, RTL4, LIMS1, FAP, ANK2, CCNO, CFAP73, SLC48A1, CEP83, PLOD2, FAM216B, ART3, ESYT2, F2R, SLC9A9, TTC7A, CTNNAL1, TSPAN11, TMEM106B, CALHM2, CFAP107, GNG5, CREBL2, CDH11, GSTM3, OSGIN2, SLC4A4, DTNA, DCAF6, PTPRQ, PCDH7, CDK1, ARHGAP31, MINPP1, VEPH1, RARB, ISOC1, REEP3, GALC, SLC39A9, HDAC9, MAN1A2, PLCD4, GPSM2, NUDT4, ASCL1, IFI44L, TMEM255A, AKR1C3, BTD, ELF1, COL11A1, KANK2, PLEKHA4, MKI67, CDK2AP1, INSIG1, TENM3, NRCAM, SRI, BAZ1A, FGF13, RNF13, CIMIP6, PRDX1, SPAG1, KIF9, DPP4, CFAP157, OPLAH, JCAD, AMIGO2, IGFBP7, CTNNA2, GBE1, GOLT1B, CD58, MTTP, ARL6IP6, LGR5, TDP2, ASS1, FUCA2, SIAE, DRC9, DNAI1, ANGPT1, MAP1LC3B, RGR, MYLK, THNSL2, PMP22, PCMTD1, ROBO2, MYCBP, IL5RA, SYDE2, AURKB, CABCOCO1, CDC20, GPRC5B, FGFBP3, SUSD1, ROR1, ANKH, TCIM, GFAP, CCDC141, MID1IP1, RPS6KA6, DCUN1D1, STON1-GTF2A1L, ANXA1, NEK7, CCDC7, DRC7, S100A4, LRRN3, METTL25, TMEM254, MAP2K5, CAT, FMO1, VSTM4, RDX, ERBB4, DPP8, LRTM1, FADS2, UST, MEF2C, WDR91, FAM47E, HS3ST1, SKIL, UBE2E3, VMA21, SERPINF1, CNTLN, MINDY2, SNCAIP, RMDN1, KCNJ9, CCDC171, FHAD1, CYCS, CERS1, SCN9A, ZMYND10, ST8SIA1, ZC3H11B, SLC10A4, CCDC77, TFEB, ZEB1, TCEA1, STAC, CHST9, SH3KBP1, CCPG1, ANXA5, TSGA10, NANOS1, ALPK1, ZNF804A, ZFP69, DDIT4L, AKR1C2, ZBBX, STAMBPL1, OSBPL11, AEBP2, PLAUR, PCSK5, H3C15, CA2, TMTC1, CCDC148, CFAP57, CD59, PLEKHO2, STON1, ERLIN2, SRPRA, HEPACAM, DHX40, GLDN, TEX9, TM7SF2, PIWIL4, CCDC33, GBX2, TMEM263, SH3BGRL, PBLD, SLC5A3, MOSPD2, BMPR1B, ITSN1, TSPAN12, TIAM2, OLFM4, TCF7, MDH1B, LSAMP, GYG1, SFT2D1, ZBTB1, AHR, STON2, GSTM4, SEMA3A, MT2A, FADS1, STRIP2, ZNF83, C4orf33, TMOD1, RNF217, NAALADL2, DRC1, ACVR2A, PLCXD3, GRIK2, PALS1, MROH8, REEP1, EPB41L2, BCL2L2, RDH5, SAT1, BBOX1, DNAH9, GNPTAB, BCKDHB, LMBRD1, SERTAD4, TRAK2, CEMIP2, CFL2, ENOX2, UNC5B, MKX, ZDHHC15, FDFT1, GPM6B, EMID1, LGR4, FER1L6, SULF2, NFE2L2, TESK2, SLC27A3, RPE65, BAZ2B, TEKT1, AGBL2, FNDC3A, NUDT7, MDFIC, NEUROG2, PRKD1, CDON, TMEM123, FAM81B, FGF12, DARS1, SLC71A1, PHKG1, F2RL1, PCDH17, ACSS3, UFM1, HMGCR, NELL2, FOLR1, CYRIA, ARHGEF6, RSPH14, S100A13, WDR11, FBXL13, CFAP61, ABLIM1, LHFPL6, NIN, BAG2, NSDHL, NEK5, PGM5, ENKUR, ARHGAP6, TCERG1L, RTL8C, NHLRC1, GMPR, IMPG2, TMBIM1, TCEANC2, ZIC1, MRPS14, FANK1, LDLRAD2, ENPP5, PIMREG, DNAI7, STAU2, AP3S1, LDB2, DERA, FNTB, PLPPR4, KATNAL1, ADGRG6, WDR49, S100A10, LAP3, CSRP1, SLC24A1, KLHL13, ENPEP, DTWD1, PCDHB5, PDLIM5, ARMC3, GUCY1B1, SLC39A8, TMEM178A, STOML3, RASSF9, SLU7, SPA17, TAPT1, LAMC1, TMEM163, DOK6, PCGF5, TTC12, NDNF, IFT56, MRFAP1L2, MINDY4, LIPG, GSTT2B, SLC35A5, MTM1, MKKS, SGCD, ADGRL3, TPD52, ALDH3A1, EDNRB, NAT1, ADORA1, SPAG17, ZNF100, YPEL5, ME1, NET1, CRTAP, LPAR4, SYNPO2, KAT2B, SYTL3, ABCC3, VWA3B, PPM1K, TCF12, KCTD12, ITGA5, RASSF3, KCNJ8, PCDH9, SELENBP1, TXLNB, BIN1, IQGAP1, WDR38, ARHGAP20, GAB2, ZNF396, DMD, SQOR, ANXA2, CALD1, PAPPA2, PODN, PAH, APBB2, GSDME, ADGRL4, ADD3, SLC4A10, NME5, PPP2CA, ZNF572, DBX2, PRDM8, CCSER2, LPAR3, RASSF2, TMEM243, DIRAS2, H1-0, SMIM30, CIMAP3, DNAAF6, TYRO3, ASTN1, LAMTOR3, EPCIP, CFAP90, PDZRN4, DNAI3, ANKRD40, NECAB1, STOM, SEZ6, CGNL1, EGF, GLUD2, DHRS3, TXNRD3, PTPN4, GOLIM4, PARM1, MFNG, CPSF4, SLFN5, HEXIM1, TNFAIP3, DNAI4, AGA, CSRP2, FOXN2, FAM181B, AMPH, AGL, PTGR2, LRRC8B, ZBTB7B, SMARCA1, CPQ, TMEM232, HNMT, FMO4, STING1, JAM2, ENDOD1, PDE7B, ENPP4, STK3, SEC62, DPYSL3, RAB32, ATG4C, TRIL, PDE1C, BCAP29, CREG1, PPARG, CPNE8, SNAI2, RND3, HS2ST1, BTG3, MORN5, ZNF671, PPARGC1A, H2AZ1, BBX, TOP2A, CFAP44, TNFAIP2, C1orf122, LCORL, FTCDNL1, ERBB3, PAQR6, PTBP3, PTGR3, APP, CETN2, VAMP3, CTBS, RADX, GMNC, PIH1D2, HES5, OVCA2, ZNF506, MOXD1, JAM3, CLVS1, LRRC74B, SHLD3, RPAP3, OSBPL3, LCA5, LMO3, NEK11, DIPK1C, CRYAB, CFI, ZBED1, HDC, TRPC5, PIPOX, RHBDL3, MCF2, MGLL, LGALS8, LRRIQ3, GPR162, ILDR2, CHST10, ZNF415, MMP24OS, DCC, PPP1R1B, PLA2G12A, DLGAP5, SYPL1, GBP2, COL24A1, PIERCE2, ITGA8, CNIH1, GNS, RSPH1, SCN7A, LUZP2, HOXB2, ADIPOR1, ATAD2, DDX19B, MT1F, LYPLAL1, SDC4, KLHL4, LRRN1, CYB561A3, USP46, CAPS, HTR2A, ABCA10, MORF4L1, FAM227B, VCAM1, GGT5, CIRSR, CFAP300, DNAH7, EMILIN1, ITM2B, DCAF12L2, SEMA5A, TRPA1, PPP1R2, IFT70B, DYNLT5, TMED8, RBM18, ADAMTS6, SARAF, SIL1, ANTXR2, ACSBG1, BBS9, B4GAT1, C1QL1, CACNA2D3, MESD, COLQ, ORAI3, GRIA3, USP40, THAP5, KATNAL2, PABPC4L, PCDHB8, F2RL2, ZNFX1, TMED7, JAZF1, VIRMA, NWD1, PNMA8A, SDC1, MTURN, ARHGEF3, EPB41L5, TMEM35B, MAB21L2, LCAT, KPNA1, CDC20B, BEST3, CRYBG1, HSPB1, RNF6, CPT2, BRINP2, BLM, ZNF521, GRM1, FAM107A, EVI5, PRKG1, TASOR, P3H2, PAIP2B, GALNT7, NHS, TMEM168, INPP1, BCO2, COL8A1, GRIK1, GREB1L, DNAJC12, KCNH3, NCAM2, FBXO8, MAN2A1, IQCH, FRAS1, PEX2, FABP5, PLEKHA2, ACADVL, GTF2H5, LRP1B, CERT1, IRAK1, KANSL1L, STAT6, HIBADH, TRANK1, USP12, FAM149B1, AGGF1, ADAMTS9, TSHR, PIGP, ITGAV, DLC1, P4HA2, CD302, SOD3, C1S, CLEC19A, PPFIA2, GPD1, HDHD2, GRM7, RB1CC1, KIAA1614, AGPAT5, MLF1, ADAM22, B3GLCT, SPAG6, NKD1, COL5A3, CLIC4, NIBAN1, ARMCX3, SPARCL1, SVIL, SFMBT2, AASDHPPT, RPGR, SP100, MYCL, ACAT2, TEKT2, CLSTN2, ZBTB33, VAMP4, CNTF, CDH6, NAMPT, ARL8B, YPEL4, PRICKLE1, TOX, SKA2, SRP9, PBX3, RNF130, SOS2, IGSF11, TMEM158, CPNE4, LEF1, FMO2, SLC7A11, CERKL, ELP4, NEB, DHFR2, LMO2, RHOQ, NSG1, RFTN2, P2RY1, AMACR, TTLL9, TRDN, VWA5A, ELOVL5, ITPR2, DNALI1, ALDH9A1, DHCR24, BCL2L14, DCPH1, LAMP5, ACOT1, ODAD2, SLC16A4, DHCR7, STXBP5, TFPI, TSPAN7, SLC39A11, TMEM200C, PLSCR4, SLC34A2, C12orf76, CC2D2A, TPPP3, SC5D, TRIM44, PCDH15, TSPAN3, FILIP1, ADGB, SCLT1, TMX4, SLC30A6, SMIM15, IQUB, HINT2, BRAF, USP16, CCDC146, NPNT, ATG9A, KDR, TP73, KCNK2, KCNA4, TDRD7, NT5E, SKAP2, IL33, MYO16, MSMO1, BPGM, SH3BGRL2, KCNJ13, ANKRD66, TRIM2, ATL3, VWA3A, PAX6, PGAM2, FUT4, ERAP2, LHFPL1, PRUNE2, EFHD1, LPAR1, SHCBP1, TPH1, OTOS, DNAH12, TIFA, GPM6A, DNAJC1, ITGB1, KCNJ6, MBNL2, CHPT1, PKIB, CFAP20DC, SYNE3, BMI1, CUBN, CLU, CALCRL, NEURL1, NUP62CL, NRG1, ARMC2, TRIP11, SOCS4, CFAP276, SYNM, NFYB, PAQR8, TCTN1, CRIP2, LDLR, ADAM9, EFNB2, CROT, CPD, ADGRL2, BHLHE41, SLC6A12, FOXO4, NT5DC1, STT3B, LMAN1, GADD45G, GNG10, LRRCC1, BNC2, RIBC1, IDI1, PITX1, BTC, LAMA2, TOR1AIP1, PTP4A3, SLC35D2, SELENOT, FMNL2, TMEM47, SYT11, RRAS, LRRC17, RGS20, CILP, ADAM33, DNAH11, USP25, PHF3, TNFRSF11B, TFRC, ACSL4, KITLG, PLTP, ZMPSTE24, LNPK, SLC25A10, OGFRL1, CDK6, PTGDS, TAF9B, SNTB1, GABPA, PCDH18, ABCA6, FHL1, PLD3, C7orf57, EMC2, CLIP4, MAEL, SLFN11, NAP1L5, CTSO, SMIM14, MAP3K19, MOB1A, ADAM32, PLCG2, MMP2, ARLN, ANO6, CER1, TLR5, SERPINB1, TC2N, ACOT2, FYTTD1, RAMP1, COLEC12, FAM187A, CHURC1, MAP6, ZNF23, PDE8B, SPAG16, LPAR6, SELENOF, LCNL1, SWAP70, FPGT, CHI3L2, SELENOP, FREM1, UBE2C, UFL1, BEX3, B3GNT9, FBN1, TTN, OTOGL, FHL3, KLHL2, TMEM132D, FLNC, ZNF474, MGST1, PCYT1B, GALNT10, ALAD, STARD4, INTS6L, GPX3, PTPRD, PLA2G6, BORCS7, SKP1, MPC1, C4A, CNTN1, KCTD6, ALCAM, EFHC2, LCA5L, CFAP126, HSPA2, DENND4A, CHCHD7, PLS3, SMIM10L2A, B3GALT4, PRR32, MACROD2, FBXW4, MED4, STXBP5L, ZNF28, H3C14, KIAA0040, SPATA7, HOATZ, CDC42SE2, CHL1, GGT1, SLC15A2, AQP1, MAP7, S100A2, VPS4B, GLB1, LACC1, FNBP1, OXR1, ANOS1, EVI2A, ZNRF2, P4HA1, CFAP54, C1GALT1C1, GRAMD2B, LIN7A, NHLRC4, GOLM2, PCDHB2, ABCA8, PIGV, NOG, FAM171B, DNAJC25, PACRG, ZNF475, PARD3B, KCTD21, TAGLN2, TMED5, MUSK, SAXO6, WDR44, ERBIN, MAP1LC3A, APOLD1, RABIF, UACA, DDX43, CP, A2M, SPACA9, PREPL, MANEA, PAM, CYP1B1, MGMT, CIMIP2B, RAPGEF3, PFDN4, C9orf50, NTSR2, RAB4A, UGP2, PLAAT3, CYP51A1, FBXL3, BCHE, CHAC1, KIF20A, CFAP43, TTLL7, ITPRID2, CAAP1, ADI1, PCYT1A, GCLC, RNF128, PWWP3B, CYB5D2, B3GAT2, SPATA18, HACD2, KCND2, CCL2, SSUH2, ITGB8, CDC50A, SPRTN, ETFRF1, MIB1, PLEKHA6, S100A6, KIF1C, GNG12, RNF11, TUSC1, DNAAF11, CCDC28A, NIPAL2, CYP39A1, TM9SF1, SCAMP1, DCBLD2, LRRK2, C4B, ROBO1, GFPT2, SMAD9, PNP, DOK5, AGBL3, CIPC, BTBD3, ABHD14B, PRRX1, INPP5D, MTUS1, MDK, FBXO32, ZNF528, SDC2, CFAP206, CFAP53, PDLIM4, CRYBG3, CLXN, ARRDC4, ARL4A, ST6GALNAC5, NFE2L3, CHN1, CIMAP1B, ARHGAP18, NXPH3, TNC, ATOH8, MMP19, CHRD, CYBRD1, TCP11L2, ARL5A, SLC27A2, SAR1B, RNF135, AIFM3, FIBCD1, FILIP1L, BASP1, SERINC3, EFR3A, PON2, GPX7, FSIP1, TRIQK, CLN5, DIPK2A, RHOBTB3, RAP1B, RAB3IP, SRPX2, CD200, CAVIN1, SAMD9L, GDPD2, LAPTM4A, PAQR3, CFAP70, SETD7, ANKRD31, EIF3J, CERCAM, COL6A2, HSDL2, REEP5, MPDZ, COL5A2, BBIP1, NUAK1, NECTIN3, THBS1, FOXP2, KIF21A, RERG, IFT74, TRAF3IP2, LAMP2, FAM229B, MBNL1, ST6GALNAC2, HS6ST2, STK17B, CYB5R1, NR3C1, UBE2E2, APH1B, STXBP3, GLB1L, SUSD4, SLC40A1, LRRC51, LOX, EIF4G2, FGFRL1, UBL3, DZIP3, TM9SF2, LRRC3B, AKAP3, LRRC9, KLHL32
